Paper: PMC8370770
Source: Rummagene, which extracts columns of genes from supplementary tables. Genes are given as human symbols even where the study used another organism, and not in the table's order.

Column: elife-63930-supp4.docx-0-Gene
Caption: concomitantly with the secondary antibodies. Primary and secondary antibody lists can be found in **Supplementary file 4**  Supplementary materials and methods
Genes (14): EOMES, NANOG, MIXL1, GSC, DKK1, NOG, PAX6, GATA6, SOX17, CER1, POU5F1, NOTCH1, SOX2, FOXA2

Column: elife-63930-supp4.docx-1-Primary_Antibody
Caption: concomitantly with the secondary antibodies. Primary and secondary antibody lists can be found in **Supplementary file 4**  Supplementary materials and methods
Genes (9): OTX2, NANOG, DKK1, SOX2, TBXT, SOX1, LEF1, GATA6, CER1

Column: elife-63930-fig5-data1.xlsx-F5A-Unnamed_1; elife-63930-fig5-data1.xlsx-F5B-Unnamed_1; elife-63930-fig5-data1.xlsx-F5B-Unnamed_2
Caption: Analysis of BMP/WNT/NODAL inhibitors in the human embryo and yolk sac-like cells (YSLCs) and analysis of human embryonic stem cell (hESC) response to YSLCs
Genes (7): NOG, CER1, LEFTY2, DKK1, DKK3, LEFTY1, SFRP1

Column: elife-63930-supp1.xlsx-TrB_EPI_Hypo_and_DE_markers-Supplementary_Table_1
Caption: and hypoblast throughout pre- or early post-implantation development (E6–14), and in vitro-derived definitive endoderm (**Supplementary file 1**)  Transcriptional signature of human embryonic and extra-embryonic lineages
Genes (371): HSPA1B, TRIM33, PITPNB, PGF, ADAP2, DNAJB9, RNF111, EIF2AK1, SDC1, TEAD3, HSD3B1, PAPOLA, AEBP2, PXDC1, CALR, CAV1, SLCO4A1, CGB8, ATOSA, EIF2B2, PIM3, GJA5, TACC1, SLC7A6, DLX5, FKBP1A, RAB9A, PAXX, WEE1, SMARCA2, GGA1, SIVA1, ADAMTS20, ARL5A, BOP1, C19orf53, ETF1, SPPL2A, HSD17B1, RPS13, KRT7, AVPI1, ISYNA1, SWAP70, SLC7A11, TBC1D20, RAD51C, C21orf91, FOXO6, DUSP5, EDF1, TLK1, RYBP, PSMB6, POLR2F, ERVW-1, MLLT1, HMG20B, CDYL, RAB11FIP1, ST3GAL1, LCP1, ATP6V0D1, KIF21A, SIAH2, DEDD2, ADAMTS1, VGLL1, MBNL2, ATF3, TRIM13, KIF13A, REEP1, CEBPB, RHEB, KCNN4, AKR1B1, CSNK1A1, PKIB, LMAN1, SDCBP, GAPDH, UBALD2, DCAF12, LYN, BAG3, ANGPT4, RNF11, EFNA1, LGALS3, OVOL1, SMAGP, CCR7, SLC5A6, MED12L, SLC3A2, CLIC3, RPL22L1, UQCC5, CD47, TUSC3, TINAGL1, TNIP2, KIF2A, SYDE1, RALBP1, DLG5, LGALS13, SERP1, SPAG9, HERPUD1, MPP1, PRKCH, PITPNA, UBE2B, BTG1, LRIF1, CLMP, UBR5, SLC2A1, S1PR2, RPL6, YWHAZ, FHDC1, RASSF7, PRKCZ, PTEN, SH2D4A, IGSF8, CREM, GATA3, TFEB, AIF1L, ARF6, SSR3, PLXND1, VWA1, FAM107A, PIK3C2A, CUL2, CAMSAP2, TET2, CPM, SNRPG, EIF5, KRT23, SEMA7A, GPC1, WWC1, ASAP1, CCND3, XAGE2, CALCB, RNF181, SPCS1, GNG12, DNMT1, LRRC58, PTN, TNFAIP3, CCSER2, NACA, SMIM13, EPB41L3, IER5L, ARID3A, HEXIM1, FOLR1, GCM1, SLC20A2, SDF2L1, ARHGAP18, SSR2, PABPC1, ERICH1, FIP1L1, GAR1, RBX1, PWWP2B, ZBTB7A, FOSB, CGB1, WDR18, SH3BP5, MBNL3, TDRP, IL1R1, CDC37, RGL2, DOCK9, LMO4, SLC19A1, CD55, GATA2, FYB1, KYNU, ATP6V1C2, PPARG, CTNNB1, PTPRE, GOLGA7, COX20, ERBB3, CYP19A1, FAM110A, LMNB2, GREM2, ZNRF1, PPP1CB, MXD1, RELT, FKBP2, HPCAL1, CLDN4, UBB, TENM3, PGRMC2, ZNF114, USP15, NFE2L3, NECTIN3, STS, TOP1, GREB1L, C2orf72, SEC11C, TNFRSF1B, CEBPD, RGS16, FAM89A, FURIN, TM9SF3, PEG10, TINCR, LSM7, TBX3, GRHL1, OFD1, CGA, LRRC59, VKORC1L1, STT3B, ZNF292, MAFF, GRB2, ZFP36L1, NATD1, PLPP5, CDH1, RCN1, S100P, CSF2RA, SRPRB, RAP1B, CDKN1C, MAGI1, METTL26, TNFAIP2, NEURL1, PAGE4, PTGES, ALAS1, MGAT1, EIF4G2, KIAA1217, HSPB8, NABP1, EIF1, GRAMD2B, RRM2, SLC25A37, INSL4, NBPF20, CGB3, GNA12, FDX1, BHLHE40, CSNK1E, NUCB2, SP6, CYRIA, DNAJC3, CALM1, C1orf21, TREM1, TOMM5, CEP85, TGFBR2, PID1, HEBP2, CDC42EP1, BAIAP2, GSE1, PPM1N, RHOBTB1, HTRA4, GSKIP, CCNE1, AURKA, KRT8, GAB2, TENT5A, MRPL55, SYNE2, ST3GAL4, PRDX2, VASP, PPIB, SLC40A1, RHOU, PRR9, PDLIM2, CDH5, CD164, UBE2Q2, MAP3K8, RPS20, PLIN2, SHTN1, SPCS2, DDX3X, TNPO1, RAI14, PGP, FEN1, TFAP2A, PDIA3, NR2F6, SPCS3, REXO2, DVL3, PRR5, ESRRG, DSC2, NR2F2, SLC43A2, SVIP, IRX4, KATNBL1, UBE2A, SOCS6, ZNF706, QSOX1, GNE, PLEKHF1, YY1AP1, TCF7L2, KRT18, NET1, CD274, DLX3, LIMA1, CSF3R, TSPO, MFSD12, TMEM54, ANXA5, ZFHX3, METRNL, SAR1B, NDFIP2, SIN3B, PHKG2, BTG3, RTN3, COL21A1, HMOX1, RAB11FIP4, GOT1, LYPD3, MRPL36

Column: elife-63930-supp1.xlsx-TrB_EPI_Hypo_and_DE_markers-Unnamed_1
Genes (325): ILRUN, PTPRZ1, DMD, TGS1, FAM133A, MAN1C1, CSH1, CCL26, CTBP2, GPC4, ID1, SPRY2, HLA-A, A4GALT, RAP2B, SEPHS1, TCEA1, JADE2, IFITM3, IPMK, ELF3, ABHD12B, DND1, HMGN5, FLVCR1, BST2, BCL11A, SCGB3A2, KHDC1L, TNRC6B, CXADR, ZSCAN10, TBCD, ZFP57, GPM6B, ARL4A, TCF7, SPP1, BBC3, UBE2C, AKAP12, CR1L, LIM2, PITPNC1, ZNF121, IRF2BPL, CPT1A, CECR2, UNC5B, UTF1, OAT, TTYH1, HBA2, GAL, G3BP2, POLR3G, MRS2, RNASET2, SYT1, PHLDA1, FXYD5, USP44, GABARAPL1, MT1G, SIRT1, ALPG, AGL, IGSF1, RESF1, APP, CRIPTO, CDCA7L, HLA-C, SCNN1A, ORAI1, NEB, NUAK1, SHPK, RPP25, MYBL2, MKRN1, KDM5B, LARP7, DUSP16, MT2A, DPYSL2, DNMT3A, NDUFAB1, USO1, PRPS1, TGIF2, CDA, CAVIN1, CXCL12, KDM2B, ETV4, THY1, CDH3, ATG3, STMN1, BARD1, WDHD1, SIGIRR, NES, TNFRSF8, PDGFA, SET, SLC4A7, GDF3, NMI, STAT3, CD70, NANOG, MSH6, ATCAY, MT1F, PYCARD, RPL3, WARS1, MT1M, FUCA1, ACOT7, SKA3, SLC6A6, FBP1, CXXC5, CNIH4, PARP1, FGD4, ITM2B, IFITM2, CREB3L1, NCAPD3, EEIG2, SEC63, UPP1, L1TD1, AASS, ZSCAN2, TRIM60, ZNF398, STOM, RASGRP2, SLC6A8, MIF, PSIP1, CNMD, CYP2S1, PLEC, PDCL3, MAP1B, HELLS, DDX43, YBX3, KIF5C, RNF168, COL6A1, RPS3, DPPA4, BIK, SAP18, PIM2, SUSD2, KHDC3L, TET1, CACUL1, MAD2L2, ZNF208, PRPSAP1, POU5F1, DPF1, GARIN5A, VENTX, RPL8, RMND1, SOX2, BEND4, CHST2, RBPMS2, TERF1, CACNA2D1, RPS24, FAM9C, FOXN3, FAM162B, RNF44, NPW, EEF1B2, NLRP7, DACT1, KLF17, PRDM14, DCP2, SNRPC, CBFA2T2, ZNF578, ZNF486, NUDT15, ZNF462, PMAIP1, RMND5B, ALPL, SLC25A4, GAS7, MTHFD2, RGS10, HMGB3, OAZ2, MRPL18, CBR3, NMRK2, EIF3K, TENT5B, DCLK1, LRRK1, ASS1, CYBA, SLC39A10, MIIP, N4BP3, SPART, NEFL, ZNF682, TRIM26, MT1E, HRK, GABRB3, FGF4, ARHGEF10, RND2, PLAAT3, PSRC1, BRWD3, DPPA2, TOMM7, MT1H, MCL1, PBX3, JARID2, ZNF296, CCPG1, PIF1, NODAL, CRMP1, LRATD2, FILIP1, CD9, TUBA1A, BDNF, PTMA, RGCC, SERINC5, HHLA1, OOEP, LITAF, SLC16A9, JUNB, DPPA5, CFAP95, FXR1, SAMHD1, MT1X, HSPB1, TRIM14, ZNF649, USP28, PRDX4, CD320, FGF2, BRD3, SELENOM, HLA-B, ZNF770, ZNF90, RBP1, DPPA3, SMIM10L2A, DNMT3B, MID1IP1, VSIG10, TAF7, ZNF483, UCHL1, DIAPH2, IFITM1, PLPP2, SOX4, MSH2, HERC5, TCOF1, B3GNT7, FRAT2, FERMT1, MSTO1, ZNF589, RNF125, OLFML3, NETO2, TUBB2B, VASH2, ZNF729, PCMTD2, ZYG11A, CCDC80, ICE1, SCAMP1, REST, VSNL1, DLG3, NEFH, ZNF675, PBX1, HUS1, SLC7A3, FOXH1, PLEKHH3, CRABP1, CERS4, SKIL, MAP4K1, CCNA1, GPR160, TXLNG, SLC25A29, IFI16

Column: elife-63930-supp1.xlsx-TrB_EPI_Hypo_and_DE_markers-Unnamed_2
Genes (494): NUDT4, ITIH5, FOXA2, AK4, SSX2IP, HSPA12A, SFRP1, PTPN13, GPC3, MPC2, DHCR24, CEACAM6, GATM, FZD5, MYL9, ATP5MF, MFGE8, BTG2, MIDN, CFLAR, LGALS2, GATA4, GTF2A2, DUSP6, EPCAM, CTSB, SH3BGRL3, EDARADD, PARD6B, TTN, PKDCC, APOE, UNC93A, SOCS2, CMBL, NEO1, KCNJ13, LYPD6B, CHP1, TNIK, GALNT7, ANPEP, SSBP3, LAMA1, GJB1, WWC2, RSPO3, CAMK2D, ANKRD33B, ALCAM, LRCH1, ZNF22, RHOBTB3, IDH1, PTGR1, COL27A1, DENND2D, AFF4, DENND2B, PODXL, BRDT, HOOK3, BMP2, GASK1B, SACK1F, TMEM14B, MPC1, PROM1, BCL7A, TMEM123, NPPB, SLC12A2, SH3RF1, CDC42, APOC3, IGFBP6, FRMD6, VIL1, EIF4EBP1, PTPN9, MYL4, GLUL, MYO9A, BAMBI, GSC, CENPV, SP5, COLGALT1, FGB, TRABD2B, SIK3, SCD, BEX1, DUSP9, SYNE3, PHACTR2, DMKN, HNF1B, SIRAL2, ACTG1, TMEM248, TRIM2, UBL5, UGDH, ENAH, GPR161, P3H2, SPARC, SLC7A8, TPST2, CDH2, MAGED2, RPL39L, FGFR3, ERF, GPAT4, P3H1, MACROH2A2, BCL7C, ARHGAP42, FST, ARL6IP1, KLF5, FSCN1, PPP1R14A, CTSZ, SPATS2L, NRGN, KLF9, NTS, MCU, MSMB, APOC1, RSRP1, TMEM92, ABCC4, ROMO1, DUSP23, FAM114A1, DLC1, TMEM37, COL4A5, GPRC5C, SLC39A4, RTL8C, ARHGAP5, AGRN, SBSPON, KIFAP3, FZD7, MSMO1, CPN1, TMED8, GATA6, PTPRJ, LAMB1, AMOTL1, APOA2, COL18A1, H4C3, TAGLN, MARCKS, SIPA1L2, CAPN2, GSN, NPC2, DBI, COX8A, SLC7A5, CNN3, FOSL2, TMPO, MTTP, CA2, MAGEB2, HMGCR, RAB15, SLC44A1, DTNB, FBXO17, B4GALT4, TMED9, HNF4A, TMEM135, TAOK3, CST3, DUSP4, MYRF, FGFR1, ATP2B1, P4HA1, EFNB2, APOA1, MGST2, LHFPL2, GCNT3, GTF3C6, NHERF1, DUSP1, GNPDA1, FARP1, DENND2C, PVR, ITGB1BP1, LGR5, SH3D19, HMGN3, KPNA3, PORCN, S100A10, PTMS, AHNAK, PDGFRA, TMEM41B, RHPN2, NID1, CKB, TFF1, ZNF280A, DMTN, GNG2, APOA4, POLR2L, TSPAN13, CACHD1, TMEM141, MAF, ELOC, EHBP1, NID2, LGALS1, PCSK1N, MOSPD1, RHOC, PABIR2, MFHAS1, SERPINE2, RNASE1, C19orf33, CHI3L2, TLN2, PIK3R1, MMP14, LPGAT1, CELA3B, HPGD, ADD3, ASPH, ANGPT1, CCDC141, PAPSS1, CERS6, CST1, H1-0, RAP1A, GLRX, GAMT, CALM2, FRAS1, POGZ, ISG15, PNPT1, CLDN19, TBCA, OTX2, ELOB, DDAH2, WASF3, SERPINH1, PPIC, TUBB4A, UACA, CAMK2N1, SPRING1, HES1, CST4, VCAN, SELENOI, WDR72, TNNC1, BPNT2, IGSF3, MED13L, SAV1, FGG, SLC7A7, IBTK, MYL3, ANKRD1, PCBP4, KLHL5, FN1, CASK, PRSS23, KLF6, PITX2, ATP11A, UBASH3B, NQO1, PARP16, SAMD8, SLC1A3, ZNF768, PKP2, FMO5, BIN1, SLC2A3, MX1, TLCD4, FNIP2, SH3BP4, IER5, ELL2, CMTM7, KAT14, LARP6, TM4SF1, LRIG3, AMOT, FZD4, SP8, ZCCHC24, PLSCR2, ABRAXAS1, FLNA, CKAP4, SEPHS2, JMY, OCLN, TFPI, SLC39A14, PDLIM7, COPS9, RGS9, ALDH2, FRZB, KRAS, GLIPR2, VCF2, FERMT2, TXNIP, SPTAN1, DYNLL1, AFDN, SELENOP, OST4, RTN4, COL4A2, SQSTM1, TULP4, GPX2, PLOD1, NIPAL1, MAGEA11, BEX5, CD99, TBC1D12, ATP5MK, LBH, GSTA2, KITLG, DYNLT3, TXN, AP1S2, LPIN2, APELA, F3, PPFIBP2, CLTB, PCDH7, NDUFA1, HSPG2, TMCO1, RFK, SOX17, S100A16, TAGLN2, GDF15, MEX3C, BRD2, PLCXD2, DST, ANXA3, AFP, S100A14, IL6R, ZC3HAV1, KLB, CLIC1, ATP5MG, CPPED1, IL6ST, AMHR2, BEX3, GJA1, CER1, FCER1G, DNAJC22, N4BP2, TMEM88, S100A1, DOT1L, RAB17, IGF1, TMEM65, IQGAP3, KCNJ16, DPP4, CALD1, GNA13, S100A13, VEGFA, KCTD6, FANCA, MYO1B, CADM1, PCBD1, ACVR1B, SPATS2, HAS2, EGLN3, LLGL2, RAB3B, TMC7, PIAS1, TMSB10, PDPN, ID2, LHX1, GSTO1, FGA, CDH11, CUBN, SLC25A24, TBL1XR1, ARHGAP12, S100A6, HES4, ATP5F1E, CARMIL1, SPTBN1, PCGF5, PLPP3, PDZRN3, CYP1B1, RPS28, C12orf75, RIOK3, EPB41L2, STX3, AQP3, FLNB, PRXL2A, FAM151A, TCEAL9, CHST3, HHEX, UGCG, FLRT3, ALDH1A1, ATP5ME, ATP1B1, CTSE, MYL6, NUMB, S100A4, ITGB5, APOB, COL4A1, IHH, DNAJC15, EXTL3, SLCO2A1, CGN, EXT1, NEDD4L, CD109, CXCR4, GALNT10, FAM107B, CA4, TSPAN14, VANGL1, HIF1A, EPSTI1, CAMSAP3, MMD, STXBP6, COBL, LPP, LIFR, BASP1, KIT, NCOA4

Column: elife-63930-supp1.xlsx-TrB_EPI_Hypo_and_DE_markers-Unnamed_3
Genes (35): LEFTY2, MT-ND1, IVNS1ABP, IGFBP2, TUBA1B, PRSS35, PRSS2, TMSB15B, DKK4, CYP26A1, NPPA, CCN1, STC1, MFAP4, MT-ND4, DKK1, CD48, MIXL1, SERPINB9, CLDN11, FREM1, FEZ1, DIO3, GYPE, HLA-DRB1, CCN2, MT-ND5, GYPB, COL5A2, RFPL2, MT-ND2, ACTC1, LEFTY1, SPOCK1, ANGPT2

Column: elife-63930-supp3.xlsx-Sheet1-Supplementary_Table_3
Caption: 617 genes being differentially upregulated in the pre- or post-implantation state, respectively (Figure 4A) (**Supplementary file 3**)  Transcriptional signature of human pre- and post-extra-embryonic endoderm
Genes (363): GINS3, DDT, MFHAS1, CCN2, TACSTD2, DEXI, MBNL3, ZNF600, UBA52, AIF1, RPL41, GJA5, GABPA, WRN, SNRPB, CASP6, SLC7A6, KHDC1L, BCAT1, DUOX2, UHRF1, SIVA1, GAR1, RPS3, SERTAD2, RPS23, SVBP, SPP2, OR8B4, HDAC7, PTN, RPS24, TFEB, THEMIS2, CCDC6, MBD6, CCDC62, RRS1, RPS11, ANP32E, WWC3, RPS15, LARP4B, PTEN, SLC35B4, TMC7, UQCRH, GPAT3, RPL27, KIF15, NDUFAB1, ZNF296, ECE1, RPL32, UBE2G1, RPS20, ZBTB16, RPSA, ACSL4, TMEM167B, ZNF34, ESRP2, RPL26, CEP55, PTMA, CTSC, RPS10, POLR3G, MAPDA, ABCC5, RPL4, SLC33A1, ATP1A3, NID1, ELP5, SACK1D, RECQL4, ICE1, LONP2, SLIRP, EIF2AK4, WNT3, FASTKD1, OVGP1, SLC3A2, EML4, GPD1L, FNBP1, PLOD3, MEIS1, TDRD3, CASP8AP2, CELF2, TMEM191C, YWHAG, TRIM55, MYH6, NDUFC1, RPL18A, CAV1, RPL37, OGDH, FGFR2, RPL31, S1PR2, RCL1, CITED2, SP5, CGAS, KCNH1, ABHD17C, DCUN1D3, CCNDBP1, RPL38, SLC4A11, ZNF426, RPS15A, CABIN1, CLPP, ATP6V0A2, AGBL3, CDCA5, ITIH5, KRTCAP3, ZNF414, MANEA, GLMN, COLEC12, IGF1, E2F8, RNF151, RPL15, EXOSC4, HAVCR2, OSBPL2, CHIA, CLMP, GRK3, SGTB, CCNE1, SNRPD2, MOB3B, SACS, MRPL12, SSR1, LARS2, SLC1A3, CEBPD, MCM7, CYB5R1, NETO2, ZBTB10, SOAT1, PPM1A, ATG13, NCLN, MRPL36, MCRIP2, GNAS, MCUR1, KMT5A, C1QBP, PYGO1, RPL36, RPS28, DHCR24, EEF1AKMT4, NHP2, NF2, NUCB1, MTHFD2, CGRRF1, RTKN, MRAP2, RPL28, RPS8, GJB7, TBC1D1, FAM174C, PLCXD1, FANCC, RPS4Y1, LYN, STMN1, GGCT, HSP90AA1, PTRH2, HSPA2, UBB, RPL7A, CREB3, CHMP4A, CAMLG, ZBTB2, COX20, TPX2, SLC6A8, PAPOLA, UFM1, RPS2, ARHGEF39, COX5A, GRB10, RPL5, COX5B, RAD51C, TCF3, SNRPG, ZNF277, ZNF335, RUMY3, RPL22L1, KLHL2, RPS5, NDUFAF3, EEF1B2, NCOR2, EIF1AY, DRAM1, PPARG, DNAJA1, AKAP12, TMA7, ZNRD2, MAP2K3, ARHGDIA, PATE4, GABARAPL1, PPAN, ASAP3, RPS6KB2, DCLRE1A, PARVA, RPL6, PXK, C15orf61, E2F2, ATG14, CEP112, FIRRM, HRAS, COL23A1, ANO1, RAB40B, CCT7, RAMAC, HELLS, SPRY1, SLX4IP, EDN3, GAPDH, UACA, RAPGEF2, BOLA3, VPS18, SMARCD2, SPATS2, MAP1S, CENPF, STK35, RPL23, RPL19, CCDC85B, TXN, NRM, TPT1, HEBP2, AURKA, OR5H1, ARL14EP, CAPN10, ZNF783, IMPA2, ZNF695, VGLL1, DNAJC19, TBCA, TWIST1, EDEM2, RGS10, KLHL15, DCAF5, PLEKHA8, MRPS34, PPM1G, MRPL16, SH2B2, SEPTIN10, EEF1E1, AIF1L, FABP5, ENTREP3, RPS13, TOMM7, ADCY5, ADGRG3, HSPD1, SLC27A2, PTPN1, RHOT2, ERBB2, EEF2, RPL30, EIF4EBP3, SPC24, FAU, HSPE1, GATAD2B, BAZ2A, RPS16, RAD9A, ARHGAP1, PLK1, PRPS2, COPS8, TTC21A, PPIA, ARRB1, RPLP0, ATP6V1C2, NAA30, ERBIN, PHGDH, SPECC1, POLD1, MED12L, CCND1, MKRN1, LAYN, COX7B2, GALNT7, RPS25, NLN, CERS6, CNN2, COQ10B, SET, POLR1E, MARCHF8, GRHL1, NCAPD3, SOCS3, AMOTL2, ATP7B, TUBB4A, RRP7A, PRTG, NFE2L3, SLC66A2, SPTLC3, URB2, TRMT6, SMIM13, TRIM2, NPC1L1, EDNRA, POP5, ATP5F1B, ZBTB14, TF, PABPC1, RPL35A, KIF20A

Column: elife-63930-supp3.xlsx-Sheet1-Unnamed_1
Genes (584): TNNC1, PDE5A, CGA, ERBB4, FGA, LHX1, LYPD3, PTGR1, ADM, NPPB, MPC2, ARL4A, MMP15, DNAJC22, LCOR, TKT, ABCC4, VLDLR, RAB22A, ANGPT4, KRAS, FZD7, SPTBN1, PGRMC2, NIPAL1, MARCKS, WBP1L, COL18A1, FLRT3, ATG101, ARSA, GAMT, ITM2B, ADAMTS12, MAFG, USP15, GLIPR2, RHOA, TGFBR3, DAP, CHAF1A, PCTP, SOWAHB, TM4SF1, OTUD6A, LY6E, PORCN, GPM6A, ACOX3, RAB17, TNIK, LYPD6B, CLIC4, DUSP9, ARF5, TTR, TCEAL9, COPS9, TRMT10A, MYOF, EXO1, LPIN1, ENO2, RALBP1, MAGED2, TMEM64, IGF2BP1, GGH, PPP1R15B, TM9SF3, CRIP1, TAF4, IFITM1, OPTN, CGB8, CRIPTO, PIK3R5, IFT22, VEGFA, COL1A1, EIF3C, PCDH1, CYSTM1, TFPI, SH3GLB2, KRT23, MSL1, SSR2, DSP, TIAM1, P3H2, SIN3A, ATP5IF1, QPCT, ANAPC15, MORF4L2, ARL4D, RPS27L, SSR3, STAM2, FZD5, ILK, LRRC59, DYNLT3, PSG5, ZFP36L1, TXNIP, GNAI2, ARF6, GABBR2, MT-ND3, PLPP1, FBXO2, SUSD2, HAS2, RIPOR2, TM4SF5, PPDPF, CFLAR, CD24, CKAP4, SNRPN, ALPG, ANKRD11, GMEB1, GFPT1, RAB11B, FAM107A, HHLA1, MAGEB2, MACROH2A2, ENC1, CD99, JUND, CAPG, HDHD3, NES, LPP, DNAJC10, DMKN, FOLR1, LMNA, TUBB2A, RHOBTB3, CRABP2, PTS, MDK, FAM168A, PTPN13, CALU, GNAI3, MT-ND4L, MAEL, CASK, STAT1, ZNF302, MMP14, PHLDA2, EPAS1, APOA1, RNF213, CYBA, F3, ZNF486, CCDC174, ZNF445, ZNF121, HLA-C, TNFRSF1B, HERPUD1, TUSC3, RCE1, CMAS, GNB2, SRP54, B4GALT4, UBE2M, MIA2, EPB41L2, CXXC5, SH3RF1, RACK1, ACTN1, SEC14L1, CREB3L2, KLF6, PTMS, KRT18, SKI, ANK2, MT-CO3, STXBP6, ELF3, MYCT1, ZNF292, NRBF2, VIM, SPATS2L, SELENOW, COLGALT1, ANXA6, CYP11A1, ID3, PEF1, CLDN7, PLSCR1, DAAM1, TP53I11, SNX9, TMF1, CARS1, TTN, OCLN, SEC31A, PIP4K2A, CALD1, PRSS23, HOPX, RIC8A, ANXA4, KRTCAP2, MYLIP, SLC13A5, PDIA4, HMGA2, DHCR7, CPM, FGFR3, KCNJ16, MYO10, CRHBP, ATP6V0D1, LGALS1, CSNK1A1, RABEP2, BASP1, RPL10, IBTK, NFIL3, HSPA13, MSH2, INTS3, APOB, TUT4, SAT2, ELL2, SYNJ2BP, TMEM245, CYC1, S100A16, GSTO1, CHP1, LHFPL2, HEY1, GCKR, SPOPL, CDH5, SAT1, KRT19, SNAP29, AFP, FLNB, AEBP2, RPL39, RBMX2, MYL6, FANCA, PNRC1, ZNF638, GATA3, C4orf46, MT-CO1, ERMP1, EPSTI1, CD151, IFT20, B2M, AQP3, MYL9, MMP2, LPGAT1, OLFML3, FKBP2, KCNK1, DNAJC4, ATP11A, APOA2, FN1, S100A10, FHDC1, BOLA2B, FBXW5, PRSS8, KDM5B, TGIF1, IFRD1, LRIG3, PCBD1, MT-ND5, CACNA1A, FKBP11, NLK, EPHA2, ANKMY2, RPP21, C12orf75, ALAS1, MT-ND2, GPC3, MT1F, TYRO3, HOOK3, TFF1, FTL, CORO2A, ITM2C, NMD3, TGFBR1, FGD6, OSER1, RPL36A, ZNF761, IFITM3, GMPR, BICC1, OGA, F2RL1, SERINC5, MMP24OS, MIDEAS, GLRX, TRAPPC5, APP, BMPR2, WWP1, FTH1, DECR2, DYRK1A, CD9, LEPROT, CRYZL1, GANAB, RASL12, ATRX, ZNF703, RALGPS2, TMEM141, ZNF587, NPNT, MLLT3, FNBP4, AP1S2, GSTA2, PDLIM1, JUN, QSOX1, B3GNT2, GIPC1, SLTM, NIBAN2, CCDC81, SGPL1, NONO, EPCAM, NECTIN2, MXI1, ARHGAP35, ACVR2A, GALNT10, MAN1B1, NPC2, PCDH7, RAMAC, FAM193A, IRAK1, CRELD2, MT1X, CTSE, SOX4, ULK1, IER5, DAB2, APOE, CXADR, TMSB4X, ALDOA, LCP1, FERMT2, MFGE8, RPL17, YPEL2, MAP1LC3B, GCLC, MED29, ID4, AGPAT3, SLC38A2, VAMP8, CCN1, TENT5A, PTPRG, MT-CO2, TET2, SIPA1L2, HSPB8, SEPHS2, NFKBIA, ANKRD1, CDKN3, LARP1B, ZBED1, FLRT2, CAMSAP3, DDIT4, CGB2, RTN4, ELP6, PSMA6, ARID1B, TPGS2, TSC22D3, TBCEL, PKDCC, PFDN5, PPIB, FOXH1, AXL, MGST2, RRBP1, FRZB, PRXL2A, ID1, DDAH2, CAP1, PLXNA2, TMEM258, HES4, BUD23, DCP2, STK40, XBP1, TPM2, HSD17B4, MUC4, STC1, TNFRSF21, DBN1, ELOB, SH3BGRL3, PYM1, MAL2, LRIF1, ZNF880, PLCG1, SWAP70, BEX3, NUDT4, DPP4, EGR1, YTHDF1, LGALS2, SACK1G, EHD1, CHST9, ARHGAP5, KHDC3L, SAP30L, DUSP16, FKRP, CALCB, ALCAM, SLAIN2, HAPSTR1, TGFBR2, RNASE1, ARHGAP17, NQO1, DNAJC1, SESN2, SULF2, GDF15, CTR9, ATP1A1, GRIN2B, ROR1, EOMES, POLB, KIF16B, NQO2, VHL, CD274, SFRP1, MYO6, SRI, CD300E, ERRFI1, TOB1, MT-ND1, TMED9, PPP1R2, BNIP3L, CDH2, MT-ATP6, ACOT7, MEST, TAGLN, CST3, UPP1, IGF2R, IHH, NME2, SDC1, TMSB10, HLA-DRB1, GOLT1B, MARVELD2, PGM1, RYBP, ST6GAL1, MYADM, ITCH, NMRK2, CST1, TPP1, CGB1, LRRK1, CHAC1, PLSCR2, C1orf21, ACBD3, TRDN, KIF4A, SELENOP, MYL7, ZIC2, DAPK3, SQSTM1, HACD1, EIF2B2, GNA13, CNIH4, TBPL1, TMEM92, RAI14, MT-CYB, KIF21A, SIPA1, CERS4, TNNT1, DNAJC3, CEP70, RNASEK, AFF1, LIFR, UGCG, CTSZ, S100A4, PLAAT3, CDK6, LAPTM4B, RND1, MT2A, UBE2A, PACS1, MESD, CGB3, HES1, NTS, S100A6, RESF1, OSGIN1, KIF23, LAPTM4A, CXCR4, SOCS6, SLC4A2, MALT1, CALM2, TVP23B, DHRSX, TMEM63A, RNF145, MT-ND4, PLK2

Column: elife-63930-supp2.xlsx-Sheet1-Supplementary_Table_2
Caption: be differentially upregulated in the definitive endoderm and extra-embryonic endoderm, respectively (Figure 2A and **Supplementary file 2**)  Transcriptional signature of human extra-embryonic endoderm and definitive endoderm
Genes (1179): TPST2, SSX2IP, DENND2C, GALNT7, GLIPR2, ZNRD2, ATG12, CDX2, RPS8, ATXN2, P4HA1, ARHGAP5, CPN1, ACSL1, SLC52A2, TNIK, LSM6, NEUROD2, CACNA1A, ST6GAL1, SAMD8, APOA4, TCOF1, LSM3, KIF5B, UNC93A, TFPI, TRIM44, NEK2, AMOTL2, ARSL, MYO6, CENPA, WDR82, SAR1A, MT2A, KIT, MCUR1, EIF5, NFAT5, AMOT, FGA, PIK3R1, HOOK3, GCKR, DUSP4, RHOBTB3, KIFAP3, HHEX, GPRC5C, RPL26, TMEM37, NRGN, AFP, INTS15, PAQR8, PKP2, TRABD2B, PTAR1, PHLDB3, TCEAL9, NEU1, HIC2, RSBN1L, RPS10, SEC24A, IFNGR2, CGN, KPNA3, BEX1, DENND2D, YPEL2, LAMA1, TMBIM6, THBS1, KLB, CCNDBP1, MEX3C, SEC63, CTSE, ZNF316, TRIM2, NEK6, FXR1, IER2, ARL5B, HABP2, COPRS, SERPINE2, ABCC4, HELZ, FZD5, TCEA1, GPC3, JCAD, ID2, SMOX, SRF, LARP6, MDK, PABPN1, RPL41, LSS, EIF4EBP1, RNH1, GATA4, TULP4, RAB5IF, PPRC1, FBLIM1, MARS1, AP1S2, NLRP7, ATP5F1D, GSN, MDM2, IBTK, ADAM19, HS6ST1, PTPN9, MARCHF6, ATP13A3, RAB17, CTSZ, SPRY1, KRTCAP2, XYLT2, GAS6, HAS2, CLK1, MTREX, CGB7, FMO5, TRIR, SERPINH1, KIF13B, ATP5PB, FAM114A1, GPR161, CDC6, MYOF, RPL28, HIP1R, SAV1, PITPNC1, PHC2, PTPN13, H4C3, S100A16, GAMT, KCNJ13, CST3, FGFR1, TMEM135, SENP2, CELA3B, SNRPG, MYDGF, PER2, VSIR, ZNF106, PIAS2, KLF4, COP1, ALDH3A2, SETX, APOC1, PDGFA, KDELR2, OTUD7B, UACA, SMAD7, FST, DNAJC15, SMIM29, COL18A1, SURF2, ZNF426, CRIPTO, MYL3, TMEM14B, ZFP36L2, ASRGL1, CAMSAP3, ARHGAP12, ROMO1, NXN, PCBD1, FLRT3, RPL34, OST4, UBAP1, KMT2A, SKA3, CDKN1A, GNL1, JADE2, E2F3, GCNT2, ITGB5, H2AC20, CTBP2, BMP2, BET1L, TXNIP, PRKX, ADAM9, S100A13, B4GALT1, CDH11, TBL1XR1, CDT1, GDAP2, FOSL2, NONO, BMP6, YIPF4, GRN, RALGPS2, CGB5, TRAM1, TMSB4X, SGK1, SGPP1, CLDN19, PRNP, DEPTOR, ARIH1, PHPT1, TIMM44, TPM2, AGRN, MFHAS1, ANKRD1, PBDC1, SEC61B, CST1, CAMK2B, ATP5MC1, CHST3, SYNE3, AKAP8, H1-0, SGTA, UBE2O, HES1, COX6B1, CMBL, BICD1, ARL6IP1, GSTP1, MICOS13, ARHGAP42, CEACAM6, NUFIP2, PLD3, PROCR, HMGB3, CDV3, PPP1R3B, MAFF, FGB, SIN3A, SRGAP2C, RBM47, PSMG3, PAGE2, SLC2A4, PDPR, NIPAL1, TACC3, EPB41L1, OTUD6A, SLC25A24, DUSP6, HSPB1, CHD2, KDM7A, GATA6, PDPN, PARP16, ACTG1, NUDT4, FGF23, SREBF2, TMEM147, APOE, OR2M3, SUDS3, KMT5A, PKDCC, RAP1A, FOXH1, NDUFC1, TMSB10, ZCCHC24, EPPK1, SAMD4B, PTPN11, PDZRN3, AKT1, DMKN, NHERF1, ITGA6, IDH1, LARP1B, VEGFA, ATP2B4, WWC3, CARMIL1, ZNF292, FZD4, GNA11, SH3D19, ARHGAP1, ANGPT1, B4GALT4, SERPINB1, SLC1A3, FBXO33, SPTY2D1, FRZB, HYCC2, COX7B, ASPH, NPPB, CCT7, ARF1, CNNM2, MCL1, DYNLT3, TBC1D12, LRP2, CCDC174, SOX17, PLEKHO1, TYRO3, SVBP, ITGB1BP1, MIDEAS, IGSF3, SF3B6, TRMT10A, DPYSL3, MCU, CKB, UBALD2, TMEM65, MYBL2, MYH7, DENND2B, SHB, TLCD4, TXNRD1, NPLOC4, UTRN, UQCR10, NDUFB4, TNRC6C, EDEM2, SLC25A45, CALD1, PRR9, INMT, FERMT2, FN1, CDYL, DLC1, CALM2, GALNT6, GSTO1, LPGAT1, PRMT2IP, CENPE, LRRC23, COPE, TXN, TGIF1, BRDT, AP3D1, FAM169A, PACSIN2, CSNK2B, GSC, ILRUN, S100A14, BRD2, CD109, GPRC5B, FSCN1, CORO2A, MYL4, OTX2, SP100, RBBP6, ZNF296, PITX1, CFAP251, ATG3, ITM2C, WASF3, HACD1, RRAGC, RNF125, TMC7, RPL13A, PCDH7, BAMBI, SERINC5, CCDC57, RAP2B, ANKRD33B, JADE1, EEF1B2, EXTL3, SF3B2, EFNB2, AGPAT2, TNFSF9, RHPN2, INTS12, OSER1, SEPHS2, RPS17, RPL38, IHH, LDLR, SCD, KCNJ16, ABHD5, CEP55, GCNT3, LSM4, NECTIN2, ZFP42, TTN, MIDN, LRP6, CAPG, ALDH1A1, SOD2, C19orf33, DAAM1, HPGD, ZHX1, RRBP1, MKRN1, F2RL1, CMTM7, RPL36, FRMD6, GRB10, PPDPF, POLR2K, TOMM7, ITPKA, FNBP1, DDC, S100A1, GLRX, VPS18, TSEN54, PLCE1, NCK2, UGCG, MRPL54, PHACTR2, MAP7, RNF213, PPIF, CFLAR, ENO2, HARS1, KRTCAP3, TMEM123, RSPO3, DDAH2, IGFBP6, SLCO2A1, R3HDM2, UFD1, LPP, HJURP, PLCG1, SLC66A2, TMED8, RSRP1, TM4SF1, C12orf75, TNS3, RB1CC1, TRIM61, ANKS1A, CXADR, SMAP1, FBRS, GASK1B, KCTD6, ATP1B1, ERF, SERTAD2, EDARADD, FOS, SYMPK, FURIN, CADM1, RUNX3, ATRX, LATS2, SPTAN1, MAP1LC3B, KLF6, MYL6, ZBTB8A, MIA2, C8orf33, SNRPN, GLDC, SERTAD3, ATP5F1E, LPIN2, ATG5, XPO6, DHCR24, UBE2C, AURKB, CREB3L2, FCER1G, FRAS1, RPS29, MMP15, NQO1, SULT1A1, CYP1B1, SCAMP2, FNBP4, SP8, RACK1, LLGL2, HNF1B, TMEM41B, ZNF121, SPINT1, DMAC1, EPSTI1, STK40, GJA1, ADD3, IL32, TMEM88, SYVN1, TUBB4A, LMNB2, SERPINB6, MARK2, COL4A2, STK4, RTN4, P3H1, ATP5F1B, S100A4, TMEM92, RAB3B, PIAS1, RTP1, DNMT3L, OSBPL3, LYPD6B, ANXA2, TCF7L1, ALCAM, DYNLL1, PRAP1, CYP11A1, AFDN, COL4A1, CDC37, SACM1L, EIF1B, RPL37A, ARHGAP8, CHST5, PTPRJ, RHOF, VANGL1, SEM1, NSMAF, EBP, KITLG, TOP2A, RELA, FADS3, ZFX, SPARC, MRS2, RPS4Y1, LGALS1, ESAM, CLIP1, EDA, SMARCD2, ANK2, BMPR1B, DCAF5, SPDL1, MED10, CDCA5, SLC25A5, YTHDF1, MTF1, RPL35, NSD1, UBASH3B, ANXA1, ETV3, FTL, NDUFA12, C2orf68, ATP5F1A, PALM2AKAP2, SGO2, TMEM39A, FBXO21, TMX4, OSBP, MINDY2, BCL7A, LPIN1, SELENOI, MAEL, INSR, CA4, DHRS3, DIPK1B, BNIP2, TLN2, RPS18, RPL21, DST, MBOAT1, EGLN3, FARP1, TMED2, MAGED2, DNPH1, RPS15A, FANCD2, MED29, TRIM13, ANXA3, PCDH9, BICC1, SPATS2, YWHAG, NDUFA13, MAF, PROM1, TF, PORCN, JUND, TTC39B, RCOR3, FLVCR1, ABL2, RPS21, GSTA2, CD81, BAK1, POGZ, SIRAL2, FLOT1, HSPG2, RNF139, ABL1, DPP4, ANLN, FTH1, CWC25, LHFPL2, EEF1G, APOA1, DDIT4, GNPDA1, H3-3B, KLHL7, MANF, TRIML2, PPP1R14A, RPL26L1, FRMD4A, ARL4D, IQGAP3, COX7C, EGR1, SQLE, SMIM26, ECT2, MORC4, ELL2, FAM168B, DOT1L, DUSP5, STMN1, SDC4, SEC24D, INPP5F, HK2, RAD54L2, UBA52, GPX2, KHDC1L, EFNA5, GADD45G, WASL, CDCA3, COL6A3, JARID2, GPR85, TNNC1, ATP5MJ, LBH, ISOC2, SGO1, RSU1, MAGEB2, MRPS28, RIOK3, CKAP4, ARLN, NUCB1, MAVS, WDR72, ZNF302, PDGFRA, PABPC1, CASK, HNF4A, RPL27, TMEM109, B2M, GPAT4, BTG2, MX1, DNAJC22, ACBD3, POLR2L, CLDN6, DNAJC3, NMT2, TIMM10, FGFR3, ISG15, VPS51, FLNB, CACHD1, CPPED1, MED13L, SLC31A1, B4GALT7, RPL15, KIAA1671, S100A6, WEE1, SLC9A1, LGALS2, MYL9, DEFA6, SLC6A19, HOXB7, AQP3, TMEM160, ADAM32, FOXA2, LPCAT1, P4HB, UQCRH, REX1BD, VPS37C, CST4, LHX1, ATP11C, TAGLN2, EEIG1, SPATS2L, GNAI2, MSMB, MRPL18, ARHGAP45, AHNAK, TRIM38, CD99, SLC39A5, PCDHA4, FZD7, AGPAT1, EHBP1, SELENOS, RPS28, PXDN, KLHL5, TGFBR1, SMPD1, MRPL16, ATG14, SHROOM3, MTTP, PTTG1IP, PACS1, COX5A, MLF2, RAB15, ALDH2, CDH2, KLF5, EPB41L2, MVD, NDUFAF8, BAP1, ZNF703, BCL7C, BCDIN3D, CLU, C12orf57, RPS15, KGD4, SLC33A1, SACK1G, SLC44A1, RPL36A, RPL39, PRSS23, ANPEP, ABCA1, DCTPP1, HPDL, OCLN, N4BP2, SDC1, NODAL, PPIC, FAU, UPF2, NDUFB6, CHD9, KHDC4, FAM107B, CLTRN, ATF3, MCRIP1, SIPA1L2, EXT1, ATP5MK, MLST8, COL27A1, ST14, ITIH5, CGB1, WWC2, DUSP23, DCPH1, RHOBTB1, CGB3, MPC2, GGA1, ARSA, SDE2, ABHD12B, GREM1, CASTOR2, ZNF532, TMEM63B, RPS11, CNN3, SLC7A8, TSPAN13, EIF5A2, PYGB, MFGE8, MYO10, AKAP12, CA2, PARD6B, MRPL14, CUBN, TBCA, LGR5, CHIA, TMEM141, SLC39A14, RPL35A, UBR2, GINS3, PRXL2A, TNNT1, SSBP3, NEURL1, HDAC7, ACSL3, NCOA3, SBNO1, HSPA1B, SACK1F, IL6R, NME2, EMP2, RPL27A, IGF1, PLPP3, PPM1F, TFF1, MEST, NIFK, NDUFB7, CHST2, CSTB, LAMTOR2, PICALM, GADD45A, SFRP1, GPD1L, DUSP9, SAT2, NUPR1, ZNF318, ELP5, RPS27, SPSB2, MRPL20, SURF4, IRGQ, UQCR11, FBXO2, ARL6IP4, ETFDH, USO1, SESN3, CRYBA4, PDLIM5, XIAP, ATP5ME, SACK1H, VTI1A, NQO2, AXL, SBSPON, MYRF, SRSF6, BCAR3, SEMA6D, ARAF, PODXL, TSPAN14, DTNB, FRAT2, MFN1, FLRT2, PDLIM7, TIAL1, CENPV, CERS6, KCNJ3, RGS9, BRD1, PCNX4, ZYX, APOC3, DAXX, FAM151A, UNC119, NXF1, NFIA, ATP6V0A2, PRAG1, PPP2R2D, MACC1, LAPTM4A, PPFIBP2, JAK1, RPL31, SYNGR2, MYO9A, STX3, PPM1D, MGST2, C1orf122, LRRC8A, SH3BP4, F3, JMY, UGDH, SH3BGRL3, PPP1R15A, RBPMS2, FNIP2, ZFAND5, PDLIM1, BEX3, SP5, ELOC, CDR2, NEDD4L, VCAN, TMPO, DDX24, ELOB, SMAD3, HESX1, SLC25A36, PRRG3, GLUL, ZDHHC9, MYO1B, EPC2, GNA13, RASD1, KRAS, KLF9, AKAP17A, EHD1, PPFIA1, FBXO17, AFF1, RNF114, LIFR, SRP19, EEF2, ZNF746, MBD3, SOCS2, RPL10, NR2F6, RHEB, LAMB1, RCBTB1, CAMK2D, PLXNA1, SELENOP, VCF2, PCGF5, PKP4, NEO1, ACLY, GOLGA3, CCDC34, ARL8A, TENT4B, OGA, DCUN1D3, AK4, CAPN2, PLCXD1, MRPL2, POLR2G, SLC4A8, TET1, DSN1, TTR, BIN1, UQCRQ, APOA2, APELA, ATP5MG, CTSB, S100P, SESTD1, ID1, MOSPD1, NELFB, AMOTL1, VIL1, CIZ1, LRIG3, IQGAP2, PCSK1N, NEDD4, NID2, ANKRD11, HIPK2, PLCXD2, FOXP1, ZSWIM7, NCALD, CDC42EP4, CAMK2N1, MMP14, DMTN, PDXK, LONP2, PITX2, NUMB, RAB11A, SLC2A3, MLXIP, GALNT10, P3H2, GTSF1, ATP5MF, DEPDC7, JUN, MKNK2, EPS8L2, CD46, RPS27L, PAN3, GNG2, ZBTB20, REEP6, GRK3, PXK, GJB1, SLC7A5, CNIH4, PCBP4, PABIR2, KIDINS220, GPT2, RPL37, PVR, KALRN, COL4A5, SIAH1, SLC48A1, AMHR2, S100A10, SULF2, TMEM41A, KLK13, RABAC1, CAPN13, MARCKS, CGB8, RTL8C, PLEKHJ1, TNFRSF1B, CYP20A1, ENO3, ANKRD13D, ACVR1B, RIPOR2, MRPL12, ZNF280A, N4BP1, MMD, PTGR1, BOD1L1, CLTB, STK17A, CDK2AP2, ZC3HAV1, HSPA12A, SPRING1, RNASE1, DPPA3, TENT5A, PAQR7, PRTG, DUSP1, ABCC10, DDIT3, CHI3L2, BPNT2, LETM1, MAP3K1, KAT14, CNOT9, TNFRSF12A, WIPF2, WDR26, SLC3A2, PAPSS1, MSMO1, TOLLIP, UBL5, TP53INP2, PLEC, ZNF600, HMGN3, CTSA, RRAD

Column: elife-63930-supp2.xlsx-Sheet1-Unnamed_1
Genes (357): CYRIA, ERVH48-1, GCM1, ATP5MC2, DNMT1, C1QBP, SELENOW, CLMB, HSPA2, RPL22L1, SLC36A4, KRT23, GNB4, COL21A1, NAV1, CAST, MGST1, PTN, NCAPG, PKIB, TUSC3, AKR1B1, MYL11, ODC1, MT-ND3, PLAU, TUBA1B, CDC42SE1, CCNE1, NPPA, SMIM26, KLHL23, ATP5F1D, DSEL, PHB1, SYNE2, DKK4, MT-ND5, UTP11, DRAM1, PTPRE, MT-ND4L, GRHL1, ACBD6, IRX4, COPS9, WNT6, PLK2, ISYNA1, KRT8, CEBPB, PPARG, CD47, H1-5, DIAPH2, FADS2, CDKN1C, SYNGR1, CD48, TRIR, DUT, SVIP, MUC15, IFITM3, CMAS, ATP5MK, NET1, ATP5F1E, UFL1, LEFTY2, SAC3D1, ELOVL6, TMEM154, MT-ND6, MFAP4, PEG3, XAGE2, PRDX2, ADAMTS1, KIAA1217, EEF1E1, ATP5ME, PEBP1, RGS16, CCNB1, PHGDH, FXYD5, COL1A2, SSB, PRSS2, GALNT1, PDIA6, CTSH, CPVL, MBNL3, ANGPT2, ARID3A, GNA12, PRMT5, CD55, AIMP2, TACC1, ERVMER34-1, SLC16A3, IRX2, TSPO, ATP5MF, DOCK9, WLS, TPM1, SUPT4H1, FREM1, LMNB1, HSD3B1, GAPDH, UFD1, ZFHX3, ATF7IP2, ST3GAL4, UCHL1, SWAP70, ACTC1, MT-ND2, CLMP, CLIC3, ATP5PF, DLX5, FABP5, PSAT1, FAM162A, FHL3, CCN1, HSP90AA1, RPS12, MTREX, SPCS1, MORF4L2, CCND3, VGLL4, HLA-DRB1, CLDN3, TARS1, PCLAF, POLR1G, SLC7A2, UBE2E3, TMSB15B, DIMT1, VKORC1L1, EIF4A1, KRT18, PSIP1, SH2D4A, MED12L, BEX3, IFNGR1, PLSCR1, STK26, ATP5IF1, TMEM243, RAB5IF, GJA5, LAGE3, NDFIP2, ASMTL, MAL2, FYB1, MACIR, PHLDA2, AIF1L, ATP5F1B, MT-ND1, TXLNA, TEAD3, BAG2, SUN3, CREM, CD200, SLCO4A1, CEBPD, SPCS3, GNG12, VWA1, MT-CO3, OPN3, FADS1, MYO1E, FSTL1, DLX3, SFRP2, CD320, L1TD1, TKT, SELENOH, H2AZ1, KDM1A, PKIA, CHMP1B, CCND1, ATP5MC3, HINT1, SELENOK, C1GALT1, EPRS1, SINHCAF, RAD51C, ABCF2, RAB11FIP4, DKK1, CTDSPL, PGF, CDCA7, EMC6, TFAP2A, SDF2L1, NINJ1, CAB39L, DSC2, TIPIN, STC1, PAXX, CARHSP1, H1-1, ATP5F1A, KHDRBS3, OSBPL1A, MAP3K8, NSD3, IVNS1ABP, DPPA4, CLDN4, ELOC, RACK1, MT-CO2, MT-ATP6, COLEC12, GPSM2, ATP5MG, SLC49A4, BUD23, FAM89A, RASA1, CYP26A1, TSLIG3A, H1-3, CCND2, SERHL2, ATP5PO, SLC5A6, CLDN11, LAP3, ABHD11, HSPD1, PRSS35, AGPAT5, MT-CYB, KHDC3L, LDB2, WDR3, TERF1, KYAT3, NDUFAF8, CRISPLD1, FEZ1, IGFBP2, ALDOA, USP15, RHOU, GPX8, MCUB, CCN2, IFITM1, PEG10, PPME1, RTRAF, DNAJA2, SPOCK1, TEX30, CAV1, MGST3, IGSF10, JAM3, FHL2, MYCN, VGLL1, RAB31, TET2, LGALS3, IMPA2, GATA3, ATP5PB, CCR7, TFAP2C, PERP, UTF1, COTL1, ATP5MJ, CFAP298, ARID5B, CDH1, MBNL2, TSC22D1, COL5A2, REEP5, MRPL36, KRT7, MT-CO1, ATP5MC1, ATP6V1C2, YWHAH, HSBP1L1, CCKBR, COX20, DMAC1, LEFTY1, ATP5F1C, JPT1, STS, CAPN6, GATA2, PTMA, RPL14, BTG3, GREB1L, SORT1, KRT19, CTSC, SP6, CYB5A, SEMA3E, MT-ATP8, MRPL11, RFPL2, XAGE3, DPPA5, DIO3, RPL6, IDH2, HEBP2, SMARCA2, EFHD2, PAPOLA, MDFI, CYBA, METTL26, SERPINB9, MT-ND4, COL9A3, TENM3, GYPE, NFE2L3, ASF1A, MIXL1, SH3BP5, MTAP, TANC2, PYGL
